Gene lists read by software from the paper's tables and supplementary files (Rummagene). Names were converted to human gene symbols, whatever the organism studied; row order is not kept.

Genes (342): TMSB4X, MDC1, NCDN, HSPE1, RALYL, VIM, HMGA1, HNRNPH1, SET, NUP50, TRIM28, BZW2, ARGLU1, H2BC5, TPM4, RB1, HNRNPA1, CALD1, ZNFX1, H2AZ1, H3C15, CDYL, G6PD, RPL14, PTBP1, ENO1, KAT2A, BRD4, EHMT2, FAM50A, SIRT1, PRDX1, PABPN1, DHX9, CNN3, NHLRC2, ACAT2, PPP1R2B, LAP3, LRPPRC, CREBBP, STMN1, TRIR, ZYX, MTA1, RPL13, MNDA, HNRNPU, CCT5, KRT1, DDX18, RPL5, RBM10, WBP11, LDHC, H2AZ2, PCNP, BCLAF1, HCFC1, TMA7, HBB, ZC3H18, NEFL, PPIL4, RPL22, RPL24, H2BC15, TSSC4, H4C1, RBM39, DDX41, JMJD1C, ACIN1, PLOD2, S100A4, SF3A1, SMARCC1, CBX5, ALDH1A1, PCBP2, MAGOHB, GTF2F1, PAK2, GLYATL1, KHSRP, BOLA2, PES1, EFNA3, PGK1, ARID1A, H2BC26, PCBP1, CBR1, HSDL2, KIF2C, PCMT1, ARID3A, CEBPZ, NONO, PSME3IP1, WIZ, LDHA, DDX46, CNN2, FLYWCH2, ALDOB, ZRANB2, VCAN, HDAC1, HDAC2, H2BC12, RPA1, SPR, THOC2, CSRP1, BZW1, SMARCC2, WAS, ALYREF, TP53, HDAC8, KAT7, TKT, EDF1, PSMA7, SRP14, PKM, SAFB, ARID3B, H1-3, HDAC3, CD2BP2, HNRNPK, HNRNPM, RPS23, PDAP1, CHD4, TERF2, KRT10, H1-5, PHF6, EMG1, RFC1, DFFA, AARS2, NUCKS1, RIMS1, PFKP, SH3GL1, DDX42, HNRNPF, SFPQ, DHRS7, UBE2M, EIF4G1, SIRT3, PRCC, BTF3, S100A11, ARPP19, RBM25, TOP2B, HDGF, WDR33, SLC16A1, PPM1G, HNRNPL, PPP1CB, ZNF706, HNRNPD, ADAR, RBMX, KAT8, PABPC1, DDX17, KAT5, CHERP, LSP1, PPIA, HMGN1, SUMO2, MAPRE1, THUMPD1, SNRPA1, SIRT6, S100A6, SLC16A4, ADNP, SIRT2, ENSA, MAP2K4, ESCO2, RBM14, NOC3L, HLTF, DDX39A, FKBP3, IRF2BP2, IKZF1, EIF4H, SMARCA4, YLPM1, H2BC17, DDX3X, H2BC18, RSL1D1, U2SURP, NUDT5, XPO5, MKI67, LGALS1, ALDOA, CDC5L, JPT2, ALB, CFDP1, H2BC14, RCC2, H2BC9, PPP1CC, EEF1G, GIGYF2, DHX16, TCOF1, ZNF280C, SSB, HMGB1, EP300, GFAP, RPS27A, THRAP3, CWC15, PRKDC, PARP1, RPS11, ILF2, C19orf53, EEF1A1, MPHOSPH6, PRPF6, PFKM, SRRM2, RFC4, CALM1, CALR, H1-2, IARS2, RECQL, DDX39B, PFN1, H2BC13, LCP1, CALML5, CBX3, DECR1, ILF3, NUCLEOLIN, U2AF2, CRABP2, ECHDC1, NUDT21, RACGAP1, NOLC1, PRAM1, H2BC21, EEF2, GAPDH, RRP1B, COPS4, PTMA, FABP5, UPF1, GTF2I, AHNAK, EIF4G2, KHDRBS1, RPL29, CCNA2, NPM1, ZMYM3, MYH13, MAGOH, XRCC4, PHC3, PDLIM1, EIF3J, SMARCA5, CSRP2, NUP133, RAN, SOD1, SRRM1, GATAD2B, PSMC1, AARS1, CDV3, IK, GATAD2A, JPT1, ZNF207, LDHB, H2AJ, H3C1, SATB1, VARS1, FUBP1, EIF3D, H2BC3, MSN, HEXIM1, H3-3A, HMGN2, HMGN4, MTA2, SUB1, H2AX, HNRNPC, IFI16, DDX5, POLDIP3, SF3B1, HMGN3, CACYBP, NSUN2, SARNP, NOP2, SUCLG2, RANBP2, ACSS2, TPR, MBP, LEMD3, DDX21, SLC16A7, ZC3H4, HDGFL2, SMC3, TMPO, RBM17, MBD2, EAF1, UBE2E1
Column: ADVS-9999-e77698-s001.xlsx-Sheet1-Lactylation_Feature_Gene

Paper: PMC13616241
